Paper: PMC3062978
Gene lists read by software from the paper's tables and supplementary files (Rummagene). Names were converted to human gene symbols, whatever the organism studied; row order is not kept.

Column: JO2011-798592.nxml--Gene_symbol
Caption: List of genes, discussed in the paper, with significantly differential gene expression in CML CD34+/G0 cells compared to normal bone marrow. The fold change is linear and positive values mean genes more expressed in CML and negative values vice versa. In the case that for one gene there is more than one set of probes significantly differentially expressed, we reported the highest value among them. For the complete list of genes, see Supplementary Material available online at doi:10.1155/2011/798592HLA-EHOXA3HOXB6SPINK2NRIP1PRKCHRAPGEF2TLOC1HES-1DifferentiationCD36XKKlf1ITGA2B (CD41)GATA1NFE2TESCANK1HBQ1HBDHBG1HBBNCF4BCL6GATA3TFR2LEPR*SMAD7*NMYCTranscription factorsHOXB3HOXA5WT1Cancer genesPVT1ANXA2MARCKS
Genes (28): ANLN, ARG2, BIRC3, CCNB2, CDC14B, CDC6, CETN3, CRHBP, DLGAP5, FAS, FLT3, GATA3, GBP2, GINS1, GINS2, HLF, ID1, IL7, MALT1, MAP9, MSI2, MTSS1, MX1, NLRP1, PROM1, RBPMS, RRM2, SPTBN1

Column: JO2011-798592.nxml--Gene_symbol_1
Genes (29): ANK1, ANXA2, BCL6, CD36, GATA1, GATA3, HBB, HBD, HBG1, HBQ1, HES1, HLA-E, HOXA3, HOXA5, HOXB3, HOXB6, LEPR, MARCKS, NCF4, NFE2, NRIP1, PRKCH, RAPGEF2, SEC62, SPINK2, TESC, TFR2, WT1, XK
